Paper: PMC12067485
Source: Rummagene, which extracts columns of genes from supplementary tables. Genes are given as human symbols even where the study used another organism, and not in the table's order.

Column: NIHMS2079096-supplement-1.docx-0-Protein_name
Genes (19): ADAMTS13 CCL5 CXCL8 GDF15 ICAM1 IL15 IL6 IL7 MMP1 MMP2 MMP7 MMP9 MPO SERPINE1 SOST SPP1 TNFRSF1A TNFRSF1B VEGFA

Column: NIHMS2079096-supplement-1.docx-0-Alias
Genes (15): ADAMTS13 CCL11 CCL18 CCL2 CXCL8 ICAM1 IL6 INHBA MMP2 MMP9 SOST SPP1 TNF TNFRSF1B VEGFA
